Paper: PMC12083038
Gene lists read by software from the paper's tables and supplementary files (Rummagene). Names were converted to human gene symbols, whatever the organism studied; row order is not kept.

Column: 12967_2025_Article_6526.nxml-Table_3-Molecular_target
Genes (21): ABL2 AKT2 BRAF CXCL12 CXCR4 EGFR ERBB2 ITGB3 KRAS MAPK1 MAPK8 MET MMP14 MTOR NFKB1 NOTCH1 PDGFRB PDK1 SRC STAT3 TGFB1
